Paper: PMC4616156
Source: Rummagene, which extracts columns of genes from supplementary tables. Genes are given as human symbols even where the study used another organism, and not in the table's order.

Column: v1.xml-Table_1-Gene_Symbol
Genes (5): BGN, DCN, FMOD, LUM, PRELP
